Paper: PMC7142143
Gene lists read by software from the paper's tables and supplementary files (Rummagene). Names were converted to human gene symbols, whatever the organism studied; row order is not kept.

Column: 41598_2020_Article_63023.nxml--Gene
Caption: Amongst the DEGs, 5**2**  Expression level of DEGs involved in the keratinization pathway in Changthangi goatsKRT39LELP1KRT33AKRTAP11-1KRT25SPINK6KRT27KRTAP3-1KRT75CASP14DSG4KRT23KRT71CSTAKRT85DSC3KRT17KRT32KRT73DSC1KRT35KRT5KRT28DSG1KRT15KRT14DSPKRT72KRT84KRT1PERPKRT36KRT10KRT77KRT79DSG3KRT26KLK12SPINK5KRT80EVPLKLK5PKP1
Genes (43): KLK5, DSC1, KRT73, EVPL, CASP14, KRT28, DSC3, KRT72, KRT79, KRT14, KRT5, KLK12, SPINK5, SPINK6, KRT15, KRT17, KRT33A, DSG3, KRT26, KRT25, KRT35, KRT80, LELP1, KRT85, DSG1, KRT36, DSP, PKP1, KRTAP3-1, DSG4, KRT10, KRT84, KRTAP11-1, KRT39, KRT77, KRT23, KRT27, CSTA, KRT1, KRT71, KRT32, KRT75, PERP
